Paper: PMC4520659
Source: Rummagene, which extracts columns of genes from supplementary tables. Genes are given as human symbols even where the study used another organism, and not in the table's order.

Column: emmm0007-0950.pdf-5-RP11-94L15_2
Genes (5): CRADD, SCAF11, NDUFA12, ATP5MJ, ECH1

Column: emmm0007-0950.pdf-5-CAPS
Genes (8): DAAM1, RSKR, FNBP1, HDAC11, CAP2, STAT5B, RAB22A, BCAS4

Column: emmm0007-0950-sd8.xlsx-Sheet1-From_1
Caption: types of interactions between couples of proteins belonging to the ER pathway (Supplementary Table **S7**)
Genes (6): DLC1, RXRA, PIK3R3, PGR, IRS1, NRIP1

Column: emmm0007-0950-sd8.xlsx-Sheet1-To_1
Caption: types of interactions between couples of proteins belonging to the ER pathway (Supplementary Table **S7**)
Genes (11): SMAD3, EBAG9, RBP1, PGR, NRIP1, PTPN13, PIK3R3, RARA, BMP6, PRLR, IRS1

Column: emmm0007-0950-sd9.xlsx-sheet-Unnamed_1
Caption: underlying the anti-tumor action of ATRA, that is, transcription factors and kinases (Supplementary Table **S8**)
Genes (34): PTK2, HOXD3, PRKCA, MBD2, STAT5B, SP2, ZAP70, EGFR, CDK2, EHF, RARG, JUN, SPHK1, SPI1, VDR, NPAS2, RARA, AKT1, SP3, SOX9, JAK2, HR, ESR2, MYC, RIPK3, SP1, STAT3, RXRA, NANOG, ETS1, EGR1, STAT1, JAK1, HIF1A

Column: emmm0007-0950-sd6.xlsx-Foglio1-Unnamed_0
Caption: not only of Luminal/ER+ tumors, but also of TN cancers (Fig12A and Supplementary Table **S5**)
Genes (998): BZW1, ANXA2, F2RL1, IL1RAPL1, FSCN2, IL25, FFAR3, ACOX1, LARP4, ITGBL1, OR52K1, RARB, BCAR3, ALDH1A3, TRIM47, TMEM80, CTNNBL1, IGSF6, CUL4B, IFI30, RHOD, DPY30, CAMK2B, CSF3R, ADRA2A, MEP1A, POP7, ZNF416, SLC10A1, SERPINB1, PSPN, GDPGP1, TMEM45B, ITGAM, STRA6, IRS1, FAM114A2, SLC66A3, ZNF609, EYA4, SFT2D3, REEP1, KDM6B, FLOT1, BPIFB1, COMMD3, HCAR3, PSMG3, SMG6, SCARF1, ABCB4, CPNE3, CEP15, ADIRF, CYTH4, PAPPA, TCN1, CELA3A, FGFR3, ATF7IP2, NOD2, ST3GAL1, PKP3, CAND1, ADD3, GGA2, MLXIPL, ABCA3, SLC38A2, AKR1B10, SDS, NCCRP1, APOO, ANKS6, FBXL5, OR2J3, AADACL2, S100A13, DGKB, EFS, FOXI2, ORAI2, FAM25C, ZBTB16, PLPP1, KLHL24, MMD, CLPSL1, ELP2, PARD3B, LRG1, CPNE5, C20orf144, CYP27A1, NDUFC1, TIMP1, PKN1, ALOX15B, PRLR, CMTM2, BRWD3, ACOT11, LPAR5, CCL4, PRXL2B, GABRG1, NCKAP1, FBXO46, CLIP4, GPSM2, AMPD2, OLAH, ARHGEF19, ERCC2, ZNF24, SLC35A1, ZNF365, GAREM2, CYP26A1, CD163, SLA, PTK6, SKIL, TF, PRR15L, SERPINB5, OR4D11, MYOZ1, ADAM18, PRSS36, GASK1B, MALL, PSAP, IRX5, ARSL, MAGI3, LRRC75A, MLF1, HYDIN, SEMA5A, TRMT2B, SLC18A2, UGCG, DDX46, ENTPD5, CYP26B1, ZDHHC19, LANCL3, ELF3, SPOCK2, FZD9, KCNJ15, CYBA, FARSA, C8orf34, NINL, ACOX3, COL12A1, SMIM29, MTHFSD, PECR, DRAM1, ASB2, HAGHL, ZBTB48, MNDA, ZFP36L2, RAB20, PGR, DTNB, FXYD2, TRNP1, MS4A2, ARHGDIB, RAB11A, TENM2, LYPD3, GARNL3, KANSL3, DHRS3, TGM2, SPARCL1, NAMPT, ZBTB7C, HCST, ISM1, TOX2, MGLL, MANEAL, FHIT, EXT2, ARGFX, VCAN, SORT1, TMEM14A, GPC2, PGPEP1, GNG2, VWA1, PGRMC1, JTB, PLAAT3, RAB35, GATA1, SPP1, NGFR, S100A4, DAPK2, SP6, SCARB2, HSD17B8, PIK3C2B, FXR2, RPGRIP1, FAM181A, ACBD7, PRAMEF6, SLC15A5, TAFA2, TTI1, RNASE3, APOA1, MTUS1, PCYOX1, CASZ1, GPM6B, KCND2, TNFRSF11A, KRTAP22-1, UBD, FAM3C, PYHIN1, TMEM239, CLEC5A, NOCT, CCN4, FRG2C, GPD2, CEACAM1, TENT5B, VGF, FAM110A, ARHGEF37, STEAP4, MSMB, SSBP2, CCDC85A, TTC39A, AFAP1L1, SLC16A7, TNFRSF10D, IARS2, NPPB, RBM23, RIN3, LRRC55, MMP13, CCL20, HIF1AN, DRC4, ISM2, MYOC, TLNRD1, TM4SF1, RAX, LYN, KRTAP12-2, TTLL4, IL1R2, CDH5, POSTN, DNAAF3, STAP1, ALPK3, FOSB, THBD, DUSP23, CP, FBLIM1, B9D2, MATN2, SSX3, ERMP1, RBP7, SOWAHC, APOC1, POPDC3, CLCA2, TBX5, C1orf21, MIOS, SMIM43, GPR39, GDF15, COL11A2, USP21, TMEM266, CAPN2, PCDHA12, WASHC3, PLK2, RAB27B, TNFAIP2, TMCC3, ANO10, ARHGAP20, SRD5A1, SLITRK6, ARHGEF2, PIK3CG, DAG1, MRTFB, RTP3, AGR2, CFAP210, TACC2, OSMR, ACOT4, TNS4, CASP9, PRKX, LPCAT3, SATB1, ZNF185, PTPN3, AMACR, ARHGAP8, RIMS3, GFRA3, ATP2A3, TMEM52, CRHR2, HIVEP3, SLC35F4, KLK6, FCN3, SYT7, TOB1, CYSRT1, MISP, TUBA3C, RNF207, NCF2, ELP6, PXYLP1, KANK2, SAMD12, CCL3L3, TFDP2, BDKRB2, ITGA10, MAB21L2, H2AZ1, LTBP3, SLC25A43, GDPD3, SMIM5, SPDEF, TTC8, PMVK, B3GLCT, MT1A, GLUD2, ALK, RPLP2, RGS19, CRYAB, IGSF11, DNASE1L1, SDR16C5, SCMH1, ZNF491, SMAD3, MST1R, SLCO2B1, SPATA25, CADM1, TMEM255A, LILRA6, KRTAP5-2, ZNF282, RTL3, SFN, TMEM267, UBE2O, RABEPK, LUC7L, SPNS2, TRIM29, CELSR2, NRIP1, KIF20A, LRRN1, IFFO2, C5AR1, SMOC1, BMP6, CD164, PSORS1C1, LMNA, ALCAM, ENOX1, BSPRY, FADD, SV2B, SHB, ARHGEF15, GNG13, ENTPD2, ELL3, S100A3, LRRC3, BCL3, GRAMD1A, ZBTB17, CNTNAP2, CDSN, CHMP4C, C2orf81, KRT18, FPR3, RNASE1, NR1H2, KLF4, VSTM4, NXF3, PUSL1, MRGPRG, CAST, CLIC3, PIP4P2, SLK, PLEKHH1, ABCA1, WDR64, CNTNAP3B, EEF2, OTUB2, CACNG4, PDIA5, MCEMP1, MYO18A, PXMP2, PRKD2, CYP4Z1, DHRSX, HOXB3, TGFB3, STMN1, OLIG1, PPP1R36, PDLIM2, MAPT, ANKMY1, CLDN16, B4GALT5, ITGB1BP1, OR52B6, LIF, PTGER4, KIF9, ZNF586, TTC33, PLCB4, MFNG, CD300LF, C2CD2L, RAB7B, ANLN, IKBKE, ADAM28, TMEM91, NGEF, WDSUB1, NRARP, TBC1D7, PRR16, PSTPIP1, PROB1, SLC7A5, C1orf198, GPR6, GLCCI1, ASAP3, CRIP1, TENM4, RDH11, TSHB, DNAI3, BFSP1, NOXO1, CREB3L2, PTS, TMPRSS11F, IGFBP6, TMEM61, CNTN3, CRISP3, RAB22A, EPB41L4B, CPEB2, ADAM19, CCL13, ABI3BP, AXL, RASL12, SLC16A2, MMP25, MRPL34, MGAT4C, BLNK, C1orf87, ASRGL1, PPP3CB, LGALS4, GGTA1, C1orf116, LXN, FUT1, SEMA4B, SNTG2, EEF1A2, ELOVL3, C1QA, ITGB7, ESX1, OTUD1, MYO5B, LCN2, MRGBP, DNAJC4, PIK3R3, TMEM201, HEXB, VSIR, ENPP1, SNAPIN, TRIM69, SACK1H, HTR2B, C4orf36, COPS8, ABCA12, CFI, CYP2E1, CIROZ, COL10A1, PRDM8, DOCK5, SAXO1, ECT2, ETV2, MTERF2, NGF, PLAAT4, L1CAM, KDM4E, MOBP, SCCPDH, AQP12A, RRBP1, MRTFA, TRIL, APLP2, CSTB, LAD1, LMTK3, ETV3, UBE2J1, GABRE, CHST14, MDK, PLXND1, BPHL, KCNMB2, JARID2, IRF1, PTPN13, GOLGA7B, NHSL3, KRTAP4-1, NOP53, MTCL1, SLC48A1, VDR, FOXE3, TRAF4, DIO2, ABTB3, ICAM1, C15orf61, ANKHD1-EIF4EBP3, C1GALT1C1, TRIM36, CLEC10A, RARRES1, MAGIX, FBXL16, DCHS2, CHRNA10, RAB3C, DOK7, PI4K2B, SLC19A3, THAP7, HMGCR, CFC1, PRRT2, GSN, GCHFR, TRIM11, ATP8A2, C19orf33, EBAG9, JPH2, NAA35, LHPP, FXYD3, TFAP2A, UBTFL1, DKK3, DAB1, TSBP1, CXCL17, SERPINE3, NPPC, IL33, MN1, SPRR1B, APOC2, ITGA4, MPZL1, ING2, CYP4F22, TLR2, CWC25, KATNB1, GZMB, PLAC1, RBPMS, EFHD1, HOXA5, FAM20A, KCNF1, DGKH, VEGFC, MAOB, OSM, TAAR6, MCIDAS, UGT2A3, LRCH4, TMC5, PRR3, UNC5C, PLEKHS1, ADAM8, MFAP1, TPRN, FAM171B, FA2H, DGKQ, CCDC3, PAQR5, LBR, NTAN1, PLCH2, ERP27, SLC51A, EFCAB13, TRIM10, PDZRN3, SDSL, ALOX5AP, SLC22A24, RHBDL2, GALM, IGSF21, ALOX5, HSD17B2, CRYZ, ATG13, ZNF277, ANKHD1, PDZD7, TNFSF8, TSPAN10, HEXIM2, MATN3, PROZ, DNAJB1, PGM2L1, GALNT12, HTR5A, A4GALT, COL4A6, CLDN11, ESM1, CBLB, ZBTB42, CDC42SE2, RNF113A, JAGN1, SERPINA3, TEX26, C9orf152, CCK, TBCB, CALM2, C1orf53, TESK2, FGL2, FAIM, OVOL1, ATAD3B, KRTAP3-2, CCDC9, CTSH, ADK, CCL8, LYST, TNNT1, KRT16, RAI14, NDUFB2, MACIR, PER2, KBTBD6, B3GNT8, SMYD2, NLE1, DST, GNPAT, ADSS1, KPLCE, HIC1, CMKLR1, C3orf52, HPF1, RXRA, SHISA2, TRPS1, RIPPLY1, MUC16, NCMAP, COL4A5, BPIFA3, ZMYND10, MC4R, VPS35, OTOG, ENG, LONP1, CRIP2, PHC2, PAWR, ZNF469, TG, GRAPL, TRIM39, PACSIN2, ARHGAP11A, MTMR2, HOXA3, FCRL2, CHRAC1, EPHA10, LURAP1L, ARHGAP26, LDHAL6B, CIMIP5, AHNAK, IDI1, FAM50B, SAA4, MED16, IDH1, PAMR1, VTI1B, FOLR2, QRFPR, NAA40, AKNA, GDF11, ABLIM2, GYPB, SAFB, CHST11, CERS4, CXCL16, OR5AR1, SLC1A3, THAP3, TFPI2, MRC1, DEFB1, RPH3A, MYH1, NDUFAB1, SLC25A18, STRIP2, ACOT13, PRPH, FSCB, ALDH9A1, ATP9A, PIGR, CD9, NOS3, PLIN2, ALX3, GRHL3, CRISPLD2, RBP1, PLP2, TUBA4A, MILR1, AKIRIN1, BTN2A1, OLFML2A, MAGEA9, HS3ST6, OR5C1, CHRNA4, TMPRSS7, CCDC71L, LYPD5, HMCN1, TOM1, UBE2B, GAB4, SMPD3, ATP6V0A4, RBM19, PAX2, ELAC1, PAQR3, CH25H, RFLNB, CTSV, ZNF425, ST8SIA1, KCNS3, FAM25A, TBXAS1, SEMA6B, AIM2, TRIM65, MAPRE1, DLC1, MYO5C, PTGES, FOXC1, C1RL, LRRC74A, TMC7, GPX2, IQGAP1, S100A8, CD300A, RARA, GLRX, MAP6D1, NKX3-1, LRRTM1, HMGA1, SQOR, PARP4, ITGAX, ITGB3, SHISA7, CYP4B1, SCNN1A, CYSLTR2, ANKRD29, JUP, ETFDH, MS4A13, ALAS2, F13A1, KLHL6, GABRP, S100A6, SIX3, RNF7, GFI1, ERMN, CCDC33, H3-4, S1PR3, TYK2, GRIK1, GTPBP1, EMP2, SMOX, LCE1E, AWAT1, S100A10, ZBED4, SULT2B1, SERPINA5, SLC23A1, CACNG1, IL17RB, CMTM7, RAB3D, SGCA, MTSS1, PEX11B, SPR, RGS21, SLC8A1, SLC26A11, BOK, IL1B, SYT13, SPTSSB, REEP5, PERP, KCNA7, VSIG4, ZDHHC23, MIDN, DPYSL2, CD38, BCL9, NEXN, DUSP14, SF3B3, ADGRG3, EEF2K, SLC35E2B, BDKRB1, KREMEN2, ZFAND3, CYP51A1, SEMA3C, FRG2B, PI3, ANTXR2, CCDC175, ATPSCKMT, KCNH5, SPINK8, MYBL1, INHBB, C1QTNF3, UBR3, BMP5, CCL18, UBQLN4, ORMDL2, RGS7, KCNJ1, CFP, ARSI, ZNF506, THUMPD2, LY6G6C, SREBF2, TLX3, NCF1, SPOCD1, MYH4, NTRK1, MAL2, CAV1, GSDMD, RCSD1, UNC119B, TIMP4, GRK7, FAP, IL17RE, SYNGR2, IGFL1, PAX9, TAT, DUT, CNNM4, CRY2, TINF2, CCL26, PASK, CPPED1, OR2T2, FAM20C, CLMB, KRT6A, CDC23, CHST9, ZNF792, GJB2, MBOAT1, PATE1, LGI2, MACROH2A2, STARD13
